Paper: PMC5502580
Source: Rummagene, which extracts columns of genes from supplementary tables. Genes are given as human symbols even where the study used another organism, and not in the table's order.

Column: ANIE-56-5182.nxml--Unnamed_0
Genes (7): SUV39H2 SETDB1 PRMT3 PRMT1 METTL21A EEF1AKMT2 HEMK2
